Paper: PMC5596871
Source: Rummagene, which extracts columns of genes from supplementary tables. Genes are given as human symbols even where the study used another organism, and not in the table's order.

Column: v1.xml-Table_1-Gene
Genes (8): CCL21, CCR6, CD2, CTLA4, HLA-DRB1, PADI4, PTPN22, STAT4
